Paper: PMC8052418
Gene lists read by software from the paper's tables and supplementary files (Rummagene). Names were converted to human gene symbols, whatever the organism studied; row order is not kept.

Column: 41598_2021_87362_MOESM1_ESM.docx-0-Gene_name
Caption: daily for cell growth and the medium was changed every three days (Supplementary Fig. **S1**)  Supplementary Information 1
Genes (31): POU5F1 BMP7 CLDN7 EPCAM BMI1 YAP1 KLF4 SNAI1 LIN28A NOTCH1 CD44 ABCB1 THY1 PROM1 BRCA1 HNF4A CLDN4 BRCA2 SOX2 LGR5 GAPDH VEGFA ANPEP ERBB2 CLDN3 BMP4 CD24 VIM NANOG ZEB1 WNT5A

Column: 41598_2021_Article_87362.nxml--Gene_name
Caption: genes, selected according to their biological role in cancer initiation and progression, a total **1**  Significant fold change variation of mRNA expression of candidate genes between DHSF-BR16 cells and MCF-7 cellsUp-regulated genesHIF2αCD133CD44WNT5AVEGFAYAP1STAT3ABCB1CLDN3CD24SOX2EPCAMDown-regulated genesCLDN4CLDN7
Genes (13): PROM1 WNT5A CLDN7 CD24 ABCB1 SOX2 EPCAM YAP1 CLDN3 CLDN4 CD44 VEGFA STAT3
